Paper: PMC5622312
Source: Rummagene, which extracts columns of genes from supplementary tables. Genes are given as human symbols even where the study used another organism, and not in the table's order.

Column: Table2.DOCX-0-Gene
Caption: The SMAD6 c.7**2**  Click here for additional data file
Genes (22): ROBO2, MAT2A, ROBO1, GATA5, TGFBR1, GATA4, TGFB2, TGFB3, NOTCH1, MATR3, FBN1, NKX2-5, ACTA2, MYH11, GATA6, TGFBR2, SMAD3, NOS3, SMAD6, ACVR1, FLNA, ELN
